Paper: PMC11082260 (part 4 of 4)
Gene lists read by software from the paper's tables and supplementary files (Rummagene). Names were converted to human gene symbols, whatever the organism studied; row order is not kept.

Column: mmc12.xlsx-common_DEGs-Table7_DEGs_between_immortalized_erythroblasts_and_proerythroblast
Genes (1335): MACC1, RFX7, SAMD4A, FJX1, AMT, MYO6, SLC46A1, SREBF1, HLA-DRB1, PPIG, ABCB4, TMEM135, SMAD1, ROR2, GCNT1, SLCO2B1, TNFRSF12A, HBZ, VPS33B, SCRN1, TMEM177, CDK20, ZNF875, H2AC20, PKN2, PRSS21, RAB34, PLEKHG2, STEAP1B, ANKRD12, ZNF827, ZNF626, DZIP1, ACSM1, IREB2, ENG, ACVR1B, SERTAD1, ZFP42, TERT, ZNF439, PROB1, PRXL2A, ETV5, HTATIP2, ZNF69, PKM, PDE4A, HES1, CPVL, TGFB3, MOCOS, TUBG2, ABHD6, ARRB2, CBX8, PYGL, AHSP, ACBD5, TLE4, CDC25B, GLB1L2, TTC28, IFITM3, LTBP4, H1-2, NDUFA11, ANXA5, ME3, FLNA, NKPD1, HPS4, CILP2, SEPTIN9, RCSD1, RTN4RL2, RTL8B, HAUS3, XKR9, POLD3, LENG9, LGALS3BP, FHOD1, SPATA9, HLA-DPA1, SEMA4D, CEBPA, RNASEL, LIPE, ZNF718, LIMA1, ERAP2, LRRC28, VGF, IL18RAP, EGR2, JAK2, ZEB1, LCOR, NHERF2, SHISA7, ELOVL3, NAIP, PRKAR2B, GLS2, TRAF6, ABCA5, CORO2A, KIF21A, ACOT2, GLRX, SLC16A1, ARHGAP22, TGFB1, RELL1, ARMH4, LPCAT3, SEMA4B, H2BC11, ZNF611, TUBAL3, ARHGAP11B, SEPTIN5, THEM4, LRP4, RPL39L, MAML3, MREG, PITPNC1, BTNL9, OTUD1, FUOM, ZNF654, SLC25A30, POLR2L, ZNF620, ANGPTL6, STK17B, IKZF3, CNKSR2, SETDB2, ALPL, ANXA1, TRERF1, TMEM98, ZCWPW1, WDFY2, KAT2B, ETAA1, EMP3, PALLD, ZNF419, LRRC37B, CCND3, PIK3CD, ZNF776, PPP1R1B, TTYH2, CLC, SH2D2A, TSPAN7, BCAR1, TMEM185B, KCNN1, RHOC, TEAD3, SAMD9L, SPRY1, RIF1, EIF4EBP1, DTD1, ZNF347, LRP1, HOXA1, AK4, ARHGEF10, PLK4, DLGAP4, TIMP1, NUMBL, MYLK3, GCC2, ZNF257, PAFAH1B3, ATOSB, ZNF141, NDRG3, BBLN, BLCAP, HSPA12B, NKX2-4, LANCL1, NOS3, SNTA1, PAM, FNBP4, ABHD2, NTN1, NICOL1, GAREM2, NDN, PCOLCE, PRX, TRIM10, SLC12A2, EPB41L4B, SLC25A19, TSLIG3B, INO80D, PLEK, MTMR10, RTN2, MYADM, GP1BB, H2AC13, CDK6, LRTM2, DAG1, SDC4, EPAS1, RNF43, SLC31A2, SYNJ2BP, REXO2, BAIAP2, HM13, BEX4, ZSCAN16, PTPN9, SCOC, BFSP1, EXTL3, ZNF449, BHLHE40, FGFR4, PTPN21, NAPEPLD, MOV10L1, CCDC18, USP8, GP9, PRKCB, PTTG1IP, CCDC24, COL15A1, ZNF829, NR1D1, ZNF880, ABR, DHDH, CYRIA, ABCA3, HSF2BP, LPCAT1, KCNC3, SH3BP1, TMSB15A, SH3BGRL, SPESP1, MAP7, SCARB2, FNDC10, B3GALT6, CA1, GLA, SMC1B, PYGB, CSF1, NEURL1, CAPS2, PICALM, PEAK1, CLIC2, ASPNAT, RSAD2, CTSV, PLD3, SLC27A4, SLC16A9, LHX6, FGFR1, GMIP, MELTF, CBFB, TSLIG3C, GMPPA, NFATC1, FAM228B, SHCBP1L, EIF4EBP3, OPLAH, NKX1-2, GSTM3, REEP6, ENPP3, C3orf80, ZNF530, TARBP1, PRELID3A, SEC24D, SP140L, PPM1N, CLEC11A, IFITM1, TSKS, PNO1, ZGRF1, APOE, ZNF44, GIMAP2, PCSK1N, PARD3, KDELR3, SYP, ZNF287, CD99, ZC3H6, GPT2, EHHADH, EHBP1L1, ARF3, CD320, ZNF701, RUFY2, CCR10, UBE2M, ZNF577, SPATA2L, KIF20B, ZNF593, AHR, ELOVL4, FBLN2, PARP15, RPL17-C18orf32, SORBS1, SPR, TBX20, HLA-DRA, CLGN, PHF11, ZNF431, TNFRSF1B, PFKM, CDC42EP2, RHPN2, WAS, CAVIN1, KCNN4, EXOG, C19orf81, BLM, NDRG2, IGFBP2, PRSS53, PLPPR2, SECISBP2L, CD80, PEAR1, ZNF547, REV1, HLA-E, KCNK6, ZNF91, LRAT, ZNF835, ACOT1, SMN2, B4GALT6, EPHX2, DUSP5, GCA, KLRG2, PTPRS, LY6E, PRDX5, GAD1, IL9R, RCN2, DEK, ZP3, LCA5, ZNF232, TBC1D4, STRADB, ZNF726, SLC39A10, CEP135, ZNF429, BEX1, C3AR1, RNASE1, GPRIN1, KIT, MACF1, H2BC12, CDC27, LITAF, RETSAT, AHNAK, MRAP2, HS6ST2, SASS6, IKZF4, PLEC, OSBPL5, RFFL, MANEAL, CAMK1, UBR1, CRYM, S100A10, DACH1, NCK2, KCTD17, ESYT1, ZNF518A, LACTB2, ACSS1, WHAMM, FKBP11, ZNF678, LGALS12, IL18, NHSL3, LNX1, ID2, SLC12A9, KLHDC8B, TIMP3, TUFT1, ZNF256, KCNS1, PPARA, PHACTR1, LDHD, GOLGA4, SLC4A1, BMPR1A, DPF1, YBX2, CDC42BPG, SNAI1, LRP11, NR2C1, NLRC5, FRMD4A, NEIL2, RTKN2, MLF1, H4C15, SAMD9, P2RY1, SLC75A1, GPR176, ANKRD13B, LGALS1, SPRR2F, BCL9L, CYB561, CPEB1, LMCD1, SERPINB9, BTN2A2, H4C3, ZNF548, SMC6, ARL8A, ARMC9, TMEM144, IDH1, ADAM8, TLX2, MEA1, SFXN3, AGO4, SMCO4, RHOB, CD74, ZNF578, FZD7, SACK1F, FMNL3, HEMGN, PRDX4, ASAP1, HSD3B7, FGFR3, STAG3, EFNA3, TBC1D2B, LGALS9, BOK, ARHGEF37, CABLES1, ZNF585B, FAM222A, PRKCH, ADAM15, IFIH1, DENND5B, ARG2, RILPL1, LCAT, EXOSC5, ERMP1, ZNF222, SYCE2, SLC12A6, ZNF714, PFKP, GDAP1, FAM229B, SPAG16, ANKRD28, IGSF8, NRBP2, KISS1R, CBX2, CHN2, CXADR, SLC24A3, TPSAB1, ACP3, SLC36A1, SCO2, UCHL1, CENPE, TAX1BP3, MAN2A1, GAL, ZKSCAN4, ZNF821, HHEX, RNLS, SEPTIN6, DTX3L, SPATA24, GSTT2B, C12orf75, ERRFI1, S100A6, SNTB1, FBXO10, LRRCC1, PXN, GPI, MPPE1, DERL3, CCNE1, TMEM233, H2AC18, PAM16, CAPRIN2, CKB, PITPNM1, SNX22, CYBRD1, SOWAHA, EPB41L4A, METRNL, PIK3R3, TRAK2, TRIM6, RGS6, SLC30A1, TMEM54, PDE3A, RPP25, KRT19, TRPM4, ZNF521, PLK3, PPM1K, KRTCAP3, PTCH1, TPI1, ZNF492, HERC5, ATOSA, BBOF1, ZNF772, ZNF681, KRT13, SLC6A6, ZNF888, IL1RAP, UTP14C, EPS8L1, C19orf38, SAMHD1, ELAPOR2, SIL1, MCM10, SSR4, DUSP6, ASIC4, ERVMER34-1, CPNE7, ZNF704, NTPCR, RAB8B, ZNF362, CRACD, MAFF, GSS, KDM6A, EMILIN2, ZCCHC8, TMEM216, ASRGL1, MORC4, MAP2K6, GALNT6, SLC1A4, CD2AP, GPR153, PREX1, CLIP2, ATXN7L2, NPTX2, FGFBP3, CST3, PLPP3, SPTBN4, PCGF5, ARL9, SELENOM, AGFG2, POMT1, TMEM38A, PKIG, ACSBG1, ADA, RHEX, SQOR, LIMK1, STMN3, SNPH, LAPTM4B, ELOVL2, MST1, BCL2L1, TM7SF2, METTL26, PLPP4, SLC46A3, CA8, TBC1D10C, ZNF43, KATNBL1, NPIPA1, POLQ, NDRG1, SPAG6, CILK1, CD53, NPW, GRAP2, LYSMD2, CBS, IL18R1, MCTP2, TJP1, SULT1A1, JOSD2, PPIC, EGFL7, DGAT2, NEFH, NECAB1, HIVEP1, S100A13, DENND6A, DHX58, YOD1, TRIB1, AHCY, CCDC14, POLN, DUSP23, NOMO3, NXPE3, RINL, HSPB6, PDLIM4, ARMCX1, ZNF77, ST3GAL3, PRDM13, CERKL, SLC4A2, F12, ZNF100, ROCK2, APOL3, DDX60, IFITM2, TNK2, SCAF11, DCAF6, ALDH1A1, RAB38, LDAF1, G6PC3, LCP2, RAB31, ADD2, ZNF117, PXYLP1, BRME1, TEX9, SLC9A5, EHD2, SNX33, ATAD5, HSPA4L, BCL7A, ASMTL, CNNM1, TRIB3, STARD5, SCPEP1, GOLGA6L9, PISD, SLC24A1, AS3MT, BATF3, IFIT3, TBC1D30, DAAM1, FAM184B, EIF6, SELENOW, LAMP2, ELMO1, TXNDC17, PALM, PWWP3B, KLK1, EPOP, CDC42BPB, ZNF594, IL17RC, HAUS2, DCK, SATB2, SH3BGRL3, CHPF, SULT1A4, PML, ITPR1, TCN2, STX3, KHDC1, P3H4, FAM13A, ASCL2, NRCAM, RHCE, MSI2, HDAC7, ZNF280D, HBE1, LTBP3, CIART, CISD3, DRAM1, VSIR, NAGA, CFAP210, SPN, RABAC1, CBL, STEAP1, RIPOR1, MXD1, BEX2, CERS1, PPFIA3, PRP4K, GPR150, ERAP1, PLOD2, ZNF506, COMMD3-BMI1, RAPGEF5, SIPA1L3, AQP3, TTC13, ZNF90, ZNF254, KCNQ5, SEC14L1, IRF3, CPED1, ZNF493, RELL2, MPO, KLHL32, ADRA1D, RASD1, RANBP9, IMPDH1, GSTO1, PLSCR4, ABHD11, CTSC, TCF15, ZNF595, CASP6, FAM171A1, MAX, TCEA2, HABP4, VSIG10L, ZNF572, ADGRE5, NTHL1, GIPC1, TUBA1A, CCDC71L, ZNF354C, ROBO3, WIPF1, AKR1C1, BSCL2, FGD3, AK7, HYAL3, LRRC57, LBHD1, CDIP1, PRR29, ZBTB16, TAPBPL, AKAP7, ACP5, SMC3, ZUP1, IRAG2, S100A11, LPAR5, GTSF1, AXL, LZTS3, PLAAT5, ZNF737, IGF1R, DBN1, PTGR1, RALGAPA2, CERS4, HDAC5, TPST2, MEIS1, CLIC1, PRR7, GSTM1, TRIM7, SLK, PLAAT1, LONRF3, DENND4A, CFAP263, LDLRAD4, DBNDD2, IFIT2, FOXP1, H2AC19, CMPK2, ZNF671, NID1, IL12RB2, ZFR2, NCDN, SLC2A14, SLC22A4, TAF1D, NRTN, RGS3, VAMP4, TEF, RNF144A, CPT1A, XK, PTGER3, UBE2Q2, ZNF580, SOS1, TUBB3, GASK1B, KLF9, TMEM121, LSM10, AQP1, CCDC152, HPGD, CTXN1, MFSD6, GSDMB, EFNA4, RFK, ZNF85, SLC5A10, LEF1, CTSK, B9D2, MBOAT7, ACKR1, CAT, ROMO1, ACSL5, PTPRC, CRB2, ZFPM1, NPY1R, TEAD1, TYRO3, ZNF599, RASL11A, CAV2, POGK, FAM216A, ENO3, SMC4, ZNF736, ARHGAP10, GLIPR2, SOX6, HS3ST3B1, MPP7, PIMREG, LPCAT2, BTG1, CREB3L2, DPYD, GATA2, CRYBA4, SPTLC2, LRRC61, PPP1R12A, PAN2, ATP1B2, SKP2, UQCC5, CYBA, METAP2, FANK1, PNMT, KLHL35, RGS19, STARD8, SSBP3, PER3, PKD2, KCNK1, LGALS3, LGR4, PARP14, LGALS8, UTF1, MNS1, KIFC3, EGFL8, ATP13A3, CARD16, PFKFB2, ZNF107, LINS1, HSBP1L1, AP1S1, PNMA6A, UNC119, NIT2, RYR1, TTC32, WAPL, ALOX5, CA11, LDLRAD3, USP2, FADS3, DPPA4, TNIK, AMN, RRAS, ZYG11A, SYCP2, H1-0, EVA1C, THEMIS2, E2F8, ICE2, C3orf52, MPHOSPH9, PGRMC2, MAN1A1, FHL3, ITPKB, UBXN6, CCNL1, SOX21, ZNF730, TXNDC16, TMEM65, NPIPA5, PSTK, ADORA2B, TAC3, TNFRSF14, KCTD6, ZNF625, MVB12A, LRRC37A2, TET1, CCDC177, SPTBN2, PALM2AKAP2, STXBP6, FNDC4, TCP11L2, CYP1B1, TRIM61, ZNF675, NRGN, IDS, TMEM63C, ZNF253, HERC6, ZSCAN21, ITGBL1, HIPK2, MEIOC, HOMER1, LRFN1, MEST, PACSIN3, ZNF223, UBASH3A, NPHP3, CDK15, SLC39A8, APOL6, NCR3LG1, ANXA6, LYZ, NCF4, NMNAT3, CD44, CA2, AKR1E2, SLC39A6, ENO1, HBD, CRYBG3, SH3GL3, APOL1, MAP3K5, PNMA1, ZNF808, ARHGAP6, BOLA1, REV3L, CDKN1C, TAF7L, DNAJA4, FRAT2, PRDX1, KTN1, NRIP3, ZNF320, DLC1, FAM47E, SPEF2, MAP3K8, ASB9, RAG2, ABCA7, ZSCAN12, ABCA2, RAB3A, CASP4, SLC35D2, STON2, NEDD4, POMC, ING3, F2RL3, MAP4K1, MXRA7, FAM50B, DNLZ, DNAAF3, HSPA2, PLEK2, SMYD2, MIF, CDH24, FCGRT, HSPB1, DNAJC18, FOSL1, VPS16, SEC14L4, ESRRG, SMIM43, TFEB, PRXL2B, ATOX1, SESTD1, LEPR, NDST1, CDKN2A, ITPA, MMD, APBB1IP, NMU, ZNF239, MAMDC4, SPINDOC, DCUN1D4, UGCG, LARP7, PHLDA2, TMEM268, UGDH, RNASEH2C, PER1, LYSMD4, ACTG1, ZNF35, ZNF33A, SLTM, TRIM38, IL40, SHROOM1, POLE4, PHLDB1, TRMT61A, TNS1, PRG2, VAV3, BCAR3, ZNF721, RUMY1, MISO1, PLK2, MLC1, TNS3, MYEF2, CTNND1, ME1, ARAP2, H2BC5, ZNF468, PRC1, MECOM, PDCD7, ZIK1, CBY3, IL4R, ZNF33B, SERTAD3, ADGRL1, PRSS8, GPC3, HCLS1, H4C14, ELMO3, CRYZ, ZNF486, ARSG, PLEKHG4, RTF1, GNAQ, LDHA, PMVK, USP48, XRN1, ARHGAP32, ZNF83, CCDC121, CEP295, DGAT1, CCDC85C, EEA1, LRRN2, SPI1, FRAT1, ZNF618, SLC45A3, RARG, RAB29, UBA7, GCLM, CDKN2B, SLC2A10, KLHL13, PRXL2C, SEC14L3, TNFRSF19, OPTN, WDR54, TCAF1, CEP152, KRABD3, ECE2, COCH, CRIM1, SLC25A24, YIF1A, TMEM45A, JPT1, PTDSS1, NCS1, CENPF, DUSP2, GSN, SH2D3C, SLC39A14, POGLUT3, CRYBB1, GPLD1, LRIG3, FAM174A, TMCC3, BAP1, VANGL1, FABP5, TSPYL2, MEIOB, LOXL3, SULT1A3, TRPM7, ZNF318, BAZ2B, ICAM2, BTRC, GPR3, HLA-DMA, DOK2, C3orf18, ALKBH2, ANKRD26, MARCKSL1, AK1, ZNF430, CASP8AP2, ARHGEF33, MAST4, SYNGR3, NBPF12, SUGCT, SLC35F2, PPM1E, NAB2, ADGRE2, CARD9, CGGBP1, TMSB10, VASP, ZNF418, SACK1G, PGBD4, UBE2E2, RADX, ZNF491, RNF157, IRS2, WBP4, MAP4K4, WNK3, BMP1, CIT, CGREF1, PLEKHG1, HDAC11, CAMKK1, DEPDC1, CALML4, ZFP36, TNNI3, B3GALNT1, TFRC, HOXB7, DHRS3, GGT7, IPO4, SLC22A16, FCGR2A, TSC22D3, CARD19, KSR1, PODXL2, EPSTI1, ACAD11, HDHD5, EEF2KMT, ACTL10, RHOT1, TPR, ID4, SERPINF1, C17orf67, HOMER3, SLFN11, DLL3, CITED1, ATP8A1, SLC27A5, ZNF713, PSMB8, NDUFA3, ASS1, H2AC6, EGR1, SLC6A19, PORCN, TPM4, CDR2L, ADAMTSL5, FAM178B, PARP10, SYK, CD52, ELK3, SH3BGRL2, VIM, USP44, RPS6KL1, ARL4D, ZNF680, VGLL4, H4C12

Column: mmc14.xlsx-common_DEGs-Table_S9_DEGs_between_OrthoEs_with_and_without_enucleation_capability
Genes (1913): BSDC1, RHD, CLNS1A, ZNF844, CALCOCO1, PIAS4, HECA, CHST11, ITPRIP, HERC1, PDCD2L, MST1, ZBTB48, VPS51, GOLGA4, EWSR1, LIMK2, MRPL3, DHRS12, CRELD1, WDR75, LTBP3, UQCC2, ARL4A, UBR7, MORC3, TRIM44, EXOSC9, ATAD2B, ARMC8, TNIP2, FITM1, PXN, MKI67, RANGRF, UPF2, MRPS6, GPCPD1, ZFAND4, PTPN4, FAAP24, MRFAP1L1, PHOSPHO1, WDR46, ANXA2, ASH1L, SLC71A2, NCOR1, TBCEL, MDM2, MTX2, KDM5C, FOXP1, TMCC2, WBP2, EMP3, MBNL1, SLC33A2, WDR36, SIL1, FRMD4A, AP4M1, UBAC1, ANXA1, TRPV2, PITHD1, SMIM5, ST3GAL1, NSMCE3, ATRX, DDX52, B3GNT8, ATF7IP, PIP4P1, TBC1D20, AHSP, COQ10A, DUSP3, NCOA2, HEATR5B, SNRK, RBM33, KDM3B, ECI1, DYNLL1, MINDY4, TNS1, CHRM4, ABHD14B, AGFG1, KRT1, RPP21, AKT2, GM2A, PTMS, NDUFB5, FBXO45, MAP1LC3B2, NDFIP2, TAX1BP1, UBE2G2, HECTD4, SOFU1, PNKP, CDKN2A, OR2T33, POLE4, TMEM88, MRPL39, TPM1, FRMD8, PRKAB2, SLC6A8, GEMIN6, RNF19A, AKAP1, PDCD10, HMGN4, FAXDC2, POLB, NME6, BRD10, HLCS, CLTB, LONRF3, SUMF2, DDHD1, ANKRD12, CTBS, RPF2, GGCT, ALAS2, SLC68A1, ZC3HAV1, UBAP1, URB2, S100A6, CNPY4, BRF2, DYRK1B, BCLAF1, CHCHD7, ERN1, BBS5, ASMTL, POLR3GL, MAP3K20, NDUFS7, MYSM1, CST3, SLC25A26, FAM20B, DHX32, DOHH, TUBA4A, NOL6, HBG2, RAN, GPR146, FBXO22, ELOVL6, SETD1A, TPGS1, SIRT2, FBXL20, NCOA6, CDC123, RUFY3, ZNF184, ATOSA, MRAP2, GPR75-ASB3, RANBP9, ZNF451, THRAP3, OLA1, TIMP1, UCP2, IMPDH2, NDUFB1, DAP, POLR2F, STK17B, PCNT, SLC2A4RG, COX8A, TPR, WDR41, FBXL8, TOMM5, TRADD, WDR6, TENT5C, LGALS1, TMEM161A, IL10RB, SCARB1, FAM162A, SEC14L1, RFFL, DERA, GSDMD, TTC3, U2AF1L4, CYSTM1, PSPH, RASGRP3, SLC17A5, DDX20, SEMA7A, IER3, TYW2, SH3BP5L, PCMTD1, FAM220A, UBC, RPL36, PPIH, RPAP1, TYRO3, LAT, KRAS, IL18BP, FAM193B, CREB3L1, ZNF780A, HSPA1A, TMEM212, SOX6, RNF213, MPP1, WDR53, SYVN1, ZDHHC17, AGO3, DUSP16, RPS21, CIT, EXT1, RABGGTA, IQGAP1, SPACDR, STRADB, ANP32B, PILRB, ESD, PDPK1, CSKMT, CELF1, CYRIB, RPA1, HLA-G, BCDIN3D, URI1, CDK2AP1, R3HDM4, AFTPH, PLVAP, APMAP, ALG3, CDKN1B, RAP1GAP, RPS29, ZBTB7B, CALCOCO2, ATXN7, TMSB10, PHC3, STX8, DPCD, TRIM2, AFF1, UBE4B, RNFT1, VPS13A, POLD2, BAG6, CLIC1, ACP5, TCP11L2, LRP11, NPL, KMT2A, TLE4, LXN, ZSCAN9, CDK17, MALSU1, DNASE1L1, HES1, PLK2, ODF2L, IFT25, FBXO34, EPM2A, DAP3, AAK1, WASHC4, IDS, VCPIP1, RPUSD2, TMEM219, UBE2O, TRAK2, SFT2D2, TET3, NAPG, SPRYD4, TMEM265, PTPN18, TFEB, RANBP10, PHF12, BCS1L, STK35, OAZ2, MYLIP, NT5C, POGK, MOSPD1, YTHDC1, MRPS28, SOX12, PHLDB3, LCOR, CEP19, GMPS, OGT, ZNF346, NT5M, DCAF6, MRPL41, PCSK7, FHDC1, PSTPIP2, CDK12, SLC9D1, FUS, OPTN, SIK1, H1-2, BTBD6, PRP4K, MED13, NOMO1, FAM131A, ZBTB18, E2F3, CRIM1, METTL17, BOP1, GART, PEX6, OCEL1, MED17, IKBKG, GSE1, NME2, ARHGAP18, ATG2B, PAFAH1B3, COMMD5, LSM7, TFDP2, SPEN, LANCL3, COBLL1, STAT6, SLIRP, NUB1, MBD6, PARL, GSTO2, SGTB, MRPS11, PNP, WASHC2C, C5orf22, MAPRE1, NXT1, MAST3, PPCDC, TXK, ASCC2, PNPLA6, MIF, SLC66A2, MGST2, SELENOW, PEDS1-UBE2V1, TXNDC15, TRIM58, BSCL2, SBNO1, LENG8, GLI4, RDH10, BCL2L1, TATDN1, RNF168, MECP2, TYMP, RPS20, NCKIPSD, CFAP68, GCDH, RFC3, AZI2, RICTOR, RPS16, DNASE1, SLC40A1, AKIRIN1, SAMD9, ZDHHC7, CFAP298, ZBTB9, PPP1R12A, USP21, CPQ, NDUFB2, RAPGEF2, KPNA6, TIMM50, CD70, SQOR, UPK1A, SRGAP2C, DHDH, BBLN, CLK3, FYTTD1, TMEM242, FES, TSC22D4, GATAD2B, RBM4B, USF1, ZNF200, SP1, PKM, AMMECR1L, RAP2C, NRIP1, TRIM11, PPP6R1, SCYL1, TTC27, DHFR2, PLCD3, ZDHHC12, TSPYL2, TNFRSF10D, SNX13, BRWD1, SLC25A11, DUSP1, WDR4, ARHGEF12, C19orf81, SLC25A5, VAT1, TOPORS, TNRC6B, NDUFA7, FUCA2, HNRNPAB, WDR3, ASL, RGS3, DNASE2, MAD2L2, SMPD1, PTPRF, UGGT1, UBR4, DCP1B, FANK1, PPBP, AKR1A1, ZRANB1, LPIN2, GORASP1, ATG4D, TENT5A, ANKRD18B, RBBP6, EEFSEC, AGAP6, TMF1, TASOR2, METTL9, ZSWIM8, EFNA3, HES4, AKAP8L, GIGYF2, MTHFD1L, HTRA2, ARRDC2, MICAL2, C1orf53, MED16, SLC39A6, ZNF16, FSTL3, TUBA1A, PINX1, ELMO3, TJP1, ABHD3, HBP1, LUC7L3, FXR2, USP7, XRCC4, ENDOV, SCP2, ANKZF1, MTHFR, JAK2, SPNS1, RNF14, ATG9A, TMUB2, NPIPB4, HUWE1, EMID1, SEC24D, HDHD3, ZCCHC8, BRD8, SAFB, ESPN, PRXL2C, DNAAF2, ZMYND8, CBFA2T2, RABEPK, MGAT3, TXNL4B, NDUFAF4, NQO1, MICALL1, RAB13, ENDOG, AP5B1, CYTH1, HYCC2, TM2D2, E2F4, PAPPA, APOC1, TRIM33, TANK, SHB, PROS1, GEMIN4, RPL7, TAL1, CYB561A3, EDEM3, PNPLA4, REEP5, HGH1, RFX3, ACAP2, VPS13B, MAT2B, RPL37, BBS7, ZNF510, AAMDC, BLOC1S6, MDH1, WAC, CRNKL1, PTEN, PDRG1, ZNF335, ARID4B, APOL3, INPP5D, PIM2, SLC16A1, ZFAND2B, ZNF688, NPIPB9, MACROD1, SLC22A23, CCDC71L, PRKAR1B, NPIPA5, GAB1, STK16, LRRC23, UBALD2, EZH1, VPS25, EMSY, TBCB, PFDN4, EIF4G1, MERTK, ZNF217, KRTCAP2, LUC7L, MYD88, MRPS30, DMWD, PARD3, PPP4R1, SLF2, PCM1, ERFE, TMEM38B, SLC6A9, ATP6V0C, MTMR3, TFE3, NT5C3A, PIKFYVE, SLC25A19, RPL3, C12orf57, MAP3K2, HECTD3, RPS4X, COX10, UBXN8, OSBP2, MED25, IFNGR2, PGLS, AGTRAP, APOBEC3A, ZFC3H1, TAB2, SERGEF, CSNK2A2, FMR1, CREB1, LARP7, APLNR, MBNL3, KLHL26, JMJD1C, PIGU, C19orf38, MRPL10, TCEA2, ACOT7, ZMAT3, FECH, TTPAL, ZNF524, RGS16, TPST2, TSR2, EP300, SIK3, USP42, RLF, SLC4A1, TOE1, LPIN1, MRPS18A, CTBP2, TMEM158, GCC2, CCDC167, ENO2, GOT2, SERPINB1, SESN3, TRIM59, RMDN3, IFIT1, KLF13, SLC2A4, PSMD2, ABCA7, SNRPG, YPEL5, PKN2, BPTF, BACC1, CTDP1, ZC3H3, TSC22D2, IRF3, MARK3, ATXN7L3, PIP5KL1, NUDCD1, EBP, SIGIRR, COLEC11, BROX, TRA2A, PIR, FOXO3, KCTD20, EPB42, COX5A, PNPLA2, RALB, NOP53, UBXN7, CORO1C, SORBS1, NDUFS3, MRPS33, KMT2D, ARID1B, SSH2, RASGEF1B, SUDS3, USP24, LARS1, TXN2, CLASP1, G6PC3, RBM38, ALKBH2, MTMR10, ATG14, GNL2, IRF2BPL, NUP153, INIP, PFKL, MEF2D, PRRC2A, TLCD4, FZR1, RFWD3, OTUD4, IL10RA, CNOT9, ENTPD5, ZFAND3, TSPAN5, KLF10, RPS14, SON, SLC35D4, PI4KB, ELK1, ORC5, MORC2, SRRD, MAP3K8, AZIN1, ADCK2, PIM3, MCM10, FAM89B, KTN1, PDE6D, SERPINE2, TBC1D3C, PRKCD, MRPL32, VKORC1, MBTD1, NOC4L, FLACC1, GON7, ADIPOR1, ABCB6, SDR39U1, PTTG1IP, CHST2, IFI16, KLF3, ZNHIT3, USP48, DUSP23, RC3H1, SNAI1, IFIT5, CR1L, XPR1, BCL6, SWI5, USP19, CLDN15, RNF214, ZNF529, CD52, CREBBP, PHYH, MAPK8IP3, TMEM147, IFRD2, PPP3R1, ARHGAP27, TMEM109, SOCS6, AGAP3, CALM1, UBE4A, RECQL, NFE2, ARL13B, TRIM16, TCEAL4, VRK2, FAM117A, SECISBP2L, MOSPD3, SACK1D, RAB8B, TNIP1, ADD1, GLRX5, ATOX1, HEXB, NOP56, OSGIN2, SLC25A42, ECE2, DHRS4, CREB3L4, GALT, DDX3X, NAPB, CHPT1, ZNF777, IGHMBP2, TSC1, GYG1, CDR2, CBX8, RIOK3, KDM5B, KDM6B, H2BC26, CSTF1, MCUR1, GIT1, COMMD10, UBA3, PPP1R3E, PYROXD2, YIPF6, SEC62, RRP1B, GATAD2A, ATXN7L2, CYP2R1, ANKLE1, PARP6, ARID3A, WDR19, NAB2, ATAD1, CYB5B, CHD9, PRORP, C22orf23, FOS, TTI2, SMCR8, AIP, TTI1, FEZ1, DBR1, S100A11, SEC14L4, ZBTB22, FAM222A, IFI30, SLC5A3, STAU2, ZNF746, STX2, TIGD6, CDKN2D, SNRPC, PRMT2, TNFSF18, USP32, MED28, OFD1, CCDC88B, BMP2K, SHQ1, TBL1XR1, NPIPB5, SLC35E2B, TFR2, SEPTIN1, DCAF10, STK3, EBAG9, SIGMAR1, MPV17, HIF3A, TRIM38, DCAKD, TMEM205, PRPSAP2, TECR, GCHFR, LDHA, NOP58, GNAI3, IBA57, SLC25A39, LACTB2, HLA-C, HEBP1, FOXJ2, DYNLT1, DCAF12, ZBTB7A, NSUN5, HLX, STRIP1, SELENBP1, GARRE1, TRIM37, COPS8, ZMAT5, MRPL13, HPS1, MAPK3, LMAN1, TSPAN13, WWP2, SLX9, MSI2, MRM1, SUFU, SPECC1, RIT1, KRT18, ZNF574, GDE1, PABIR2, NDUFA3, NUDT14, CCNQ, EML2, NAF1, PDK4, IGF2BP2, CRAMP1, DCLRE1C, KPNA1, KDM4B, ERAL1, RNASE1, SERPINF2, EPS8L1, SYNE3, PPDPF, SNX29, ARID4A, HDGF, ATG2A, SERPINI1, THBS1, PGGT1B, ATP6V1A, MAP2K7, MRPL51, CFD, NCEH1, GRSF1, LCMT1, SPTA1, PCED1A, PPIE, ARHGAP8, GCNA, CISD2, SH2B3, USP38, BOD1L1, CREB3L2, AK2, MKRN1, ZC3H8, VPS11, CEP76, KDM6A, CD320, C9orf78, AURKA, REXO1, PDCD5, PRR5-ARHGAP8, ASB7, GSN, UBE2D1, SMAD3, CLEC11A, SIRT7, IRF1, NDRG4, NDUFA12, GNA12, RTRAF, FAHD2A, CXCL8, PTK2B, HMBS, GALNT4, RBMX2, HES6, BIRC3, EXT2, SRSF8, POLR1E, CBR3, TNNT1, ANKRD61, NDUFAF2, ZCCHC9, MYNN, PPP1R9B, BOLA2, MED6, PACSIN2, LRRC8A, DMPK, RFT1, RCOR3, COMMD6, PBDC1, MTMR4, PTGR1, CYP3A5, TBC1D17, ACTG1, MICAL3, LMAN2, RPL28, SLC5A6, ZC3H11A, DCAF8, DGCR8, TTC17, PIK3CA, MYL6B, ARV1, TSNAX, TAGLN2, NCOA4, PINK1, NUDT9, MAP2K3, PARP2, H1-10, FAHD2B, DPM3, GSPT1, RABGAP1, PLEKHM1, VCF1, IFIT3, MAN1A1, CRYZ, GLOD4, KIDINS220, CUL4A, FOXO4, GUSB, ARID1A, ELL2, MAFK, TRAPPC6A, PAN3, DCK, BOLA2B, UBR2, NPC2, HBA2, TMEM131L, LGALS8, GPD2, MACO1, VPS45, CS, RNF25, MNAT1, FGFRL1, VPS26A, USP9X, GANC, HSPBP1, MIX23, SRSF7, CBY1, TRIP12, RILP, YBX3, PIP4K2A, NPIPB3, KMT2B, THAP7, BAG4, PLA2G4C, BRAF, CLCN2, SF3B1, LAP3, MRPL57, ATP5MC1, BBX, MTRES1, MT2A, IGF2, TEX264, ULK1, FAM13A, ZFP62, FUNDC1, RCBTB2, GAPVD1, SERTAD3, PCYT1B, NPM1, FRYL, MOB1B, GET4, PITX1, PHC2, NAXE, B3GAT3, UGDH, WIPI2, PPP1CB, UBN2, SH3GL1, PPIA, C2CD3, KIAA0513, RPL36A-HNRNPH2, BRD4, SYNJ2, TRANK1, AARSD1, CHCHD10, TAMM41, NIFK, PTRH1, NENF, LAMC1, SMPD2, FAM76B, SLC25A37, SLC43A2, PRPS1, USE1, NFE2L3, SMIM20, CDK11A, UBQLN1, TSPAN17, CSRP2, TBCA, SLC25A17, KDSR, TCEANC, CCNL2, GRK6, GRAP2, NMRAL1, RORA, SFXN3, MAP2K5, CDIPT, RND1, SLC1A4, ALDH9A1, C8orf33, RUNDC1, UBE3D, RMC1, CWC25, SLFN14, DCTPP1, ZNF638, GNGT2, ORMDL3, XRN1, PPP1R18, DEPP1, PIM1, USP8, LYN, ACD, IGF2R, MEGF9, SHC1, CFAP126, ETHE1, RIOK2, AHCY, POC1B, TMEM200B, PMAIP1, TCF3, NUCB1, HSPA1B, GLTP, ACOT9, NFAT5, PIK3R2, MLXIP, SMG1, ASB8, PARD6B, NARF, SMIM1, ZFAND5, RNF10, KRI1, IFIT2, ELF3, PIK3R3, HSCB, DLGAP4, STX17, THOC6, ATP7A, COA4, MRPS25, ACVR1B, PCSK6, ISYNA1, PCED1B, DCUN1D1, SELENOH, INO80E, AKIP1, OTUD5, PAXX, IRS2, BCL7C, CBFB, CCDC69, MARCHF8, MSRB1, DLG5, TMEM263, GOLGA3, SERTAD2, GTF3C6, HK1, NIP7, ZBTB45, CERS5, NDUFB7, CNOT4, PSME4, UQCRQ, ATP6V1D, ST6GALNAC6, PDCL3, FIBP, TLK2, PSMG1, TSSK3, HDAC5, CPEB4, H3-3A, HBG1, IFI27L1, CD82, TXNDC5, ATP6V1F, PIP5K1B, MCMBP, APRT, SMIM11, CFL1, PDLIM1, FEZ2, CLIP4, S100A4, JMY, ZNF473, ULK3, POLR3D, NUBP2, RSRP1, SRD5A1, EDC3, BNIP3L, CANT1, EIF3M, SRCAP, CMC4, SLC27A1, C3orf62, SELENOP, BLOC1S4, INTS10, XPO7, TOR1AIP2, CINP, SENP8, HSD3B7, TANC1, LTA4H, GTPBP3, CISD1, BCAR1, FIG4, RALGDS, NDUFS5, HLA-A, PPP2R5B, PPM1L, PKD1, NDRG1, MRPL33, WDTC1, TCAIM, FMNL2, SGMS1, PRADC1, ALDH5A1, HCFC1R1, DLD, SF3B3, ARMC7, APOBEC3B, RTN4, RAB5A, UQCC5, ICA1, DENND4A, PRDX4, RETSAT, RHOQ, SLC2A1, SVBP, WNK1, GZMM, RUNDC3A, DLG1, CTU2, GOLIM4, CCDC92, LRRFIP1, SRFBP1, TERF2IP, NUMA1, POLR2G, NKTR, RPS23, ANK1, RBIS, FKBP3, BTBD10, LSM3, GTF2H4, EIF3E, ASS1, RPL17-C18orf32, CASTOR2, HDDC3, MIF4GD, SLC35A4, IRGQ, CENPV, TNPO1, UBB, CCL5, TLCD2, VAMP8, RPP25, ZNF181, NFKBIZ, DDX10, FGFR1OP2, IFT46, GRIPAP1, MCRIP1, PPFIBP2, METTL22, ATL3, QSOX2, CCDC6, RGCC, ABHD5, CITED2, PHF21A, GPD1L, VCL, RBL2, PHB1, RMDN1, NTAQ1, FBXO11, ALG1, MPC1, RPL18A, BLOC1S5, HOXB9, GJC2, PRIMPOL, FSCN1, EVI5L, TNRC6A, CEPT1, SCAF11, ZNF24, DNAJC6, TAGLN, NFKBIL1, NSUN3, VIM, ELP3, SPTB, CD247, SNRPF, OSER1, ACY1, ENDOD1, NFKBIA, HEATR5A, ISCU, PRR11, MRPL9, MARK2, UBE2H, SMARCB1, CCNL1, MBD2, COX7C, PIK3R1, ST3GAL2, CTSB, VHL, TMEM250, ERH, FHL3, EPS15L1, MRPL34, RNF130, CDKN1C, MRPS24, HACL2, TIMM10, CYREN, PELP1, PER1, DTD1, MSH6, SPR, RNASEH2A, CAMK1D, GSDMB, PLEKHF1, BIRC2, CENPB, ZNF689, RBM3, KDM7A, UNC45A, COL9A2, GCLC, PLBD2, REXO2, KATNB1, HHEX, RFC2, CHPF2, C10orf88, CCND3, CDC34, PPP3CB, SMIM19, DHX34, STK11, ANKRD9, LSM4, KAT6B, MED13L, CREM, PIGT, DGCR6L, TTC21B, PPM1A, RIPK1, CEMP1, CNPY3, RELN, KHNYN, ZNF609, UTP4, SLC7A8, MTERF2, EPHX1, ATG13, CREBZF, OGA, ZCCHC2, HACD3, ZC3HC1, RESF1, ABCF1, SAE1, RUSC1, ETS2, RPL30, SUMO2, TRIB2, SRGAP2, LYL1, DCP1A, RPL26L1, SRC, PFKP, WDR26, CBL, E2F2, TCTN3, MRPL15, TNFAIP3, CDK5, S100P, MECR, TLCD3A, ARHGDIB, CNPPD1, FCHO2, KIAA0232, DOCK11, FBL, STK40, BBOF1, RSPH9, SLC7A5, FBXL12, MRPL1, KMT2C, CHMP4C, GABARAPL2, PBRM1, ADCK5, ASAP3, C1orf198, DCTN4, NHP2, ATOSB, RASSF7, MXI1, WWC3, TVP23C, IRF2BP2, NSG2, ASAP1, PPA1, GPBP1L1, PITPNA, CREG1, C5AR1, STOML1, RNF11, TESC, ECH1, IPO7, TMEM245, DHRS4L2, NDUFB4, ZNF326, USP33, ZNF628, NTPCR, ROMO1, ZER1, NAB1, SIVA1, AHCYL2, PIP5K1C, GFPT1, APP, ALDH18A1, MARCHF7, ADAM15, OLFML2B, KLF5, P2RY1, RPA2, IFT74, RSBN1L, KDM4C, PRRT3, FKBP1B, IFI6, NCOA1, RAP2B, LYPLA1, CUX1, SPTSSA, QRICH1, SIAH2, SLC9A1, TBC1D4, TSLIG3C, MBD5, SETD5, BCORL1, OSM, EXOSC7, CHIC2, ZCRB1, PPP1R35, PLEKHM3, MON1A, EHBP1L1, MAP1A, RPP25L, ARF4, MDP1, NAPA, PRICKLE3, TBC1D15, HIPK3, BOLA3, LY6E, PHF3, ZNF175, ZNF23, GTF2E2, SETD1B, RETREG2, SUCLG1, FAABTP, H2AC8, AKAP9, PPME1, TRAPPC8, C1GALT1, GMPR, WASF2, TMEM70, TVP23B, TECTA, ATP5PO, TMEM14C, ALG8, LRRC58, GOLGB1, CISH, USP15, STX3, PLD1, PI16, ENO3, RTN3, EPG5, RDH11, ERI2, PNISR, LRP10, PLSCR4, FBXO30, LNX2, NSA2, FANCD2, USP47, CEP350, ZFAND6, TRUB1, HSD17B8, ICAM5, AP5S1, PBXIP1, SLC38A1, NARS1, GSS, UQCRFS1, NRM, ZDHHC24, ZNF8, RAP1GDS1, GPX3, ABHD12, ZNF622, POLL, NARS2, CLCN6, ZC3H13, IMP3, NIBAN2, GPR108, MRPL58, TFRC, ZNF654, CCNDBP1, ABCC5, CHD2, CENPE, TMEM63B, JARID2, VKORC1L1, RNF40, GTF2H2C_2, USF2, PSMB3, BTBD2, PAPOLG, DNAJB6, SLC35E1, WHAMM, COPS9, EIF5, AGTPBP1, LENG9, ITSN1, ZNF304, TIMM9, ANKRD53, SNCA, LIN7C, THOC2, RXYLT1, MRPL40, YPEL3, USF3, PRKX, SRGAP2B, EPB41, COX16, RPS5, PIGP, RPL12, MICU1, OTUD7B, DGCR6, AMBRA1, VEZF1, SP2, PFDN1, PCGF5, DYRK3, DUSP14, BHLHE40, RMND5A, SNU13, HEXIM1, NIPBL, NSF, CLN8, CYB5A, MAD2L1BP, ANKRD11, TUT7, PHF23, YOD1, CD81, EIF2B2, GATD1, DTNBP1, RPS2, STX18, ATP5MC2, STX6, POP4, IFITM10, RTL6, HELZ, CCNB1IP1, PCMTD2, IREB2, MRPL46, B4GALT2, EIF2AK1, OSBPL11, SCAMP3, GIPC1, MIS18A, TLCD4-RWDD3, TOP2B, MAP1LC3A, LARP1, RRAGC, ACTMAP, SLX4, CENPF, TMA16, SFXN5, KMT2E, HCN2, BAZ2A, MICALL2, NDST2, PNKD, MRPL4, MRPL17, AVEN, BPGM, METRNL, PLA2G15, TRAM2, ZFTA, TMCC3, SDE2, STXBP3, COQ8B, VTI1B, NUP88, FANCE, DHRS13, FBRS, ENOPH1, PTP4A2, TAC3, AP2M1, CCDC24, DIPK2A, OXA1L, GABPB2, USP4, RIPOR3, QTRT1, UBE2Q2, PLCG2, MVB12A, ACHE, SMAP2, PGRMC1, GIGYF1, TNK2, KDM5A, MFAP1, KLF4, DPP7, GYPA, FHIP2A, COQ2, CCDC107, MAP3K3, TPRKB, DPH1, SPPL3, MIB1, STXBP5, FNBP4, SHLD2, ACIN1, MAPK1, TMEM102, ERMAP, HBQ1, SMIM15, SNRPB, HAGH, FLYWCH2, LAMP1, PM20D2, CDYL, SLTM, SMN2, TAB3, GALNT6, ST8SIA6, CIRSR, EIF4EBP1, ID1, TUBGCP6, MZT2A, ZBED6, RNF24, ENTREP3, PF4, MSMO1, HCFC1, EXOSC5, NUDT3, GMPR2, TOP1, OSBPL2, EMC7, SETD2, G6PD, B4GALT3, PLCL2, STAG2, TNFSF9, OR2W3, TAOK3, ZFP36L1, PLGRKT, FAF1, CEP164, ARHGAP23, MAP4K5, PHF7, TBC1D22B, GNB2, FBXO9, TP53I3, NFKB2, FURIN, LZTFL1, TMEM216, POLR2I, SYNRG, ISCA1, TTC5, EEF1E1, FUOM, SLC75A1
